Paper: PMC9642045
Source: Rummagene, which extracts columns of genes from supplementary tables. Genes are given as human symbols even where the study used another organism, and not in the table's order.

Column: Table_2.xlsx-Sheet1-Supplementary_Table_2_The_primers_sequence_used_in_this_study
Caption: in this study were synthesized using Sunya Biotech (Fuzhou, China) and are listed in **Supplementary Table 2**  Click here for additional data file
Genes (8): PCOLCE2, MRTO4, UCN, CLDN23, FJX1, PPARGC1A, TIMP1, CD177

Column: Table_1.xlsx-Sheet1-Unnamed_1
Caption: The corresponding TRPCR were extracted from the Gene Set Enrichment Analysis (GSEA) website (https://www.gsea-msigdb.org/GSEA/index.jsp, **Table S1**)  Click here for additional data file
Genes (28): TRPV2, TRPC4AP, TRPA1, TRPM2, RIPK1, MCOLN3, TRPM5, TRPV6, TRPM1, TRPM7, TRPC5, TRPV5, TRPV1, MCOLN2, TRPC7, TRPV3, TRPM8, TRPC6, TRPC1, TRPM4, TRPC4, TRPM3, TRPM6, RIPK3, TRPV4, TRPC3, MCOLN1, MLKL

Column: Table_5.xlsx-Sheet1-Supplementary_Table_5_1329_genes_were_associated_with_OS_based_on_univariate_Cox_regression_analysis
Caption: , 4605 as DEGb ( Table S4 ), and 1329 as prognostic-related genes ( **Table S5**)  Click here for additional data file
Genes (1275): PCGF2, OSR2, SMAP1, USP38, SIGLEC1, NEK3, NFATC1, TRIB2, CYP1B1, NEU3, SNAPC3, KPNA5, NAV3, VCAN, SPEF1, GALNT7, FOXC1, S100A16, DNAJC9, LOX, USP2, ENKUR, NAT2, NOL4L, COMP, CEBPA, BCL2L15, ITPRIP, CSRP2, AIP, FAM47B, PTPN14, HTRA3, LEFTY1, MORC4, ROCK2, KLF2, IPO11, GADD45A, ZNF618, IFIT1, MFAP5, SYNE4, SLC37A3, TMEM60, PACSIN3, ST14, WNT2B, GIP, GRB10, ZNF668, EPC2, GPNMB, ZNF232, C3orf22, AQP5, CCDC8, AEBP1, C7orf33, CILP2, CDYL, MILR1, TRPS1, HEXIM1, SPAG7, DACH1, TTLL6, DUSP18, ATAD3A, FBLN2, TGFB3, TMOD1, CXCL14, NLRC5, TWIST1, MARCO, CYP27C1, SLC43A3, JDP2, MOB3B, TMEM18, NR2F1, LMO4, LRRC31, WWTR1, PDGFRL, THBS4, AP3D1, ADARB1, CTSS, PIWIL2, ARL5B, ENKD1, C11orf96, UNC5A, SELENBP1, MED10, PFKFB3, FLT4, PARM1, KLHL22, PLCB4, ECM2, NF2, PPP1R13L, LAMA5, RAB31, HSPB1, SEMA3C, PLEKHG6, LMCD1, ARHGAP26, ANGPTL4, BASP1, CD24, ITGA8, ABCC9, GFPT2, UCN2, SLC13A2, NEBL, CLMB, CCDC88A, CCR4, COLGALT2, CBLN2, TBC1D8, EBF4, DUOX2, MYH10, KRT6A, PTOV1, CDHR1, SYNGR3, ARL8A, ALKBH2, CHD3, TGFB1, NEO1, MXRA7, ALDH2, PRDM5, AXIN2, ZNF117, FJX1, AP2M1, CAV2, MCEMP1, BTNL8, RPP14, SPRY3, MRPL12, NIPSNAP3B, MCHR1, TNS1, SACM1L, HTRA1, SERPINH1, COL8A1, COL4A6, ZNF835, PITPNC1, GSC, PALM, SPMIP5, ABCA9, FIG4, MAGI3, BLOC1S2, NCAPH2, SMIM14, TUBB2A, FAM171A1, CNN1, MAP7D1, P4HA1, CYP39A1, FSCN1, HSD11B2, ABRACL, MMP14, CCDC80, TPSG1, OSGIN2, RGS2, CWH43, SETD7, VSIG2, NMB, VAX2, CHST14, ETS2, NUAK1, SLC7A7, CDH1, TMEM52B, MTMR7, TMEM252, PHGR1, BCAT1, CLINT1, INSC, AGMAT, SORT1, CBX6, LRRC8A, FNDC1, ACSM3, TRABD2B, NFE2L3, CHSY1, NAB2, SNUPN, STK32C, CA4, EFEMP2, NHERF4, USP13, GPD1L, DDC, MAP1LC3C, PRDM6, ACTR8, NR1I2, GGH, ANXA2, UCN, PFDN5, VSIG4, FRMD4A, SLC44A3, GBP6, ITLN1, CHN2, GPR161, SOX11, NCKAP5L, WDR54, PCDH12, TFAP2A, SH3BP2, FUT1, CD109, PTPRM, COL10A1, NPFFR2, FUCA1, N4BP3, RUSC2, EMILIN1, REPIN1, ATP10B, DUSP14, CD163, PAEP, PCOLCE2, TSPAN9, RGS10, PPFIBP1, KIF26B, GNL3, GNB5, LGALS4, PMP22, WDR48, SHOX2, PRDX5, KIN, TTC9, EHF, SDR39U1, HP, PIKFYVE, RNF186, RETNLB, LGALS3, VKORC1, TREM2, HOMER2, TSPO, SLC25A37, EFCAB5, TMEM107, PNLIPRP1, DEF8, PNMA1, SOX13, GNG5, SNAI1, C1RL, UNC5C, CLCA1, PLK2, RAB11FIP1, KHDC1L, GCSAM, CES2, ARHGAP4, TMEM192, ADAM12, SLC25A24, MYL9, LTBP3, ERMN, AGRN, DEFB118, SRPX, TTC7B, BACH2, NGLY1, ANKRD65, PID1, SUDS3, ALG14, RALGAPA2, PAQR8, SLC51B, MSN, CHP2, CFH, CMTM3, SLC27A1, PAFAH2, ABHD17B, ADAM15, CERCAM, UCHL1, GUCA2B, TTYH1, NPTX1, C12orf57, PMAIP1, FUT6, LEP, TMPRSS2, CTSL, SLC19A3, GOLM1, SNX7, PIGL, CILP, RGS16, PHF1, TMEM182, GJB6, PXMP2, ARHGAP44, MAP2K6, KCND1, C10orf88, MITF, UST, SMPDL3B, INHBB, CAPN9, HS3ST2, ANKLE1, NOX4, TSPAN6, CDKN2A, SULT1B1, FOXD2, HOMER3, SLC35B3, CFAP263, AKAP1, PIM1, CD9, FBN1, CMPK1, CNOT1, LZTS1, COTL1, BAG3, PHF20L1, TMEM37, SLC30A9, CASP5, ACOT7, EPHX2, TRO, PRKD1, PGCKA1, AHSA1, TUBA1A, TNFRSF10C, SUSD5, PRLR, PRSS8, SEMA6D, ABCC5, CLEC11A, F5, F2RL2, DMTF1, SPRR3, GALNT6, DNAJC1, SH3RF1, HDAC7, DUSP16, S100A4, OLR1, ADAMTSL4, LRRC75A, CEACAM6, RBP7, RC3H1, ZHX1, IL20RB, TSPAN17, XPNPEP3, SLC41A1, ZFPM2, ULBP2, SLC35A3, C3orf52, CCS, FOXO6, ASPN, GPR146, SUSD2, INHBE, DNAAF9, ATP8B2, DPYSL3, VIL1, ISL2, KCTD1, MTPN, ADAM8, HOXC5, GLIS2, CUL4B, SCPEP1, EPB41L4A, CCDC47, KLC4, LATS2, SAV1, KCNJ8, VSIG10L, NXPE1, PNMA6A, NMNAT1, C5orf46, PDLIM2, ZBTB4, ACADM, TPMT, LHX6, LDOC1, SRGAP2C, TMEM72, SEMA3E, PSMB8, ATP6V0A2, YPEL4, DEGS1, IKBIP, CRIP2, PDE6B, ISM1, TXNDC12, PKMYT1, CX3CL1, CLRN3, NALCN, GPX3, BCL11B, MEP1A, TCEANC2, GPX2, CHST1, GRP, TINAG, BTNL3, POSTN, MEIS2, TMEM45A, ZNF789, MRPL35, QPCT, GPR15, PAQR6, TCEA2, ANGPTL2, KANK4, ALCAM, SPP1, CADM4, PRPS1, PPP1R14C, COL6A3, SMAD9, GPX8, UEVLD, CALB2, RIIAD1, KLF4, WDR91, SLC40A1, FXYD6, SNAP29, HOXB13, MFAP2, MEOX2, EGR2, GPR143, CYP4F12, NDNF, SLC9A7, RFFL, COL5A3, SOWAHA, UGT2A3, GIPC2, CALHM2, PPP1R18, SLC16A8, WNK4, NRXN1, NSUN7, CPNE2, CTHRC1, TG, MS4A3, CTDSP2, ISYNA1, SPINK4, PRR15, SPHK1, MGAT4B, B3GALNT1, TIE1, HOXC6, AOC3, FN1, FBXL16, COL22A1, GJA3, THOC7, ZNF438, NDRG4, MAB21L3, SPOCD1, GOLPH3L, ISLR, ST6GALNAC1, CALB1, SNX14, LIMD1, MXRA8, OAZ2, TAGLN, UBE2J2, SNPH, PSMD12, DUOXA2, SATB2, HTRA4, ST3GAL1, MCAT, TTPA, PRR15L, SLC30A3, ERLIN2, XDH, KLK10, GNPDA2, STX3, NPL, ZNF852, CHST5, TSPAN14, CDS1, HOXC8, FBXO17, TSPAN12, ECSCR, LOXL1, LY6E, TPK1, PPP2R1B, NPR3, FHL3, NKAIN4, TRPV4, CRELD1, NXPE4, IL13RA2, SPOCK1, ADAMTS7, CCDC126, SZRD1, DSG2, SEL1L3, CAPN5, UBE4B, HSPB8, CDHR5, SPINK1, SERPING1, PIGZ, PLOD1, SLC39A8, TEX2, SPON1, FYN, AIF1L, SLC5A6, PDK4, ENPP6, SERTAD2, PDGFRB, KRI1, EPS8L3, GPC1, GPSM2, ZDHHC3, ITGAM, MAP7, MYL6B, DLD, VAT1, APOBR, MTM1, CACNA1D, PTP4A2, EPHX3, PES1, PTGES2, IL23R, ETV5, RRAGB, HAMP, PIWIL1, DBN1, HMGCS2, VAV3, TEX13A, TMEM98, CST6, ATP2C2, SPCS1, PODXL, KCND2, EMC3, ERRFI1, NRP2, ANO10, CCL28, CASP6, C8orf74, LIMD2, NOL11, BEAN1, BST2, GPR160, GALNT3, UBASH3A, SRI, CLCA4, GLCE, IP6K3, ARHGEF17, FBXO15, CLU, MAP1B, PRELP, C1orf198, ARL4C, TRMU, GAS2L3, NPM3, C1QTNF4, MT2A, ANO1, HSDL2, C1orf35, ZNF587, GLOD5, RTN2, DUSP10, ANO7, COX7A1, CLK1, LPIN1, BCAS1, LGALS2, TRMT112, HEPH, CCT6B, CYB561D1, NOP10, MS4A4A, PLS1, NOX1, PHLDA1, TRABD, DOK4, HEG1, TBC1D5, FRMD5, MIER1, SFRP2, NPTXR, HNF1B, CLCF1, HOXB9, ARV1, SIRPB2, BOC, MX2, PRR5L, SLC25A15, PTGER3, RBM47, BICD2, DHRS11, CDO1, ZNF532, MFGE8, ZSWIM5, SERPINF1, CDK5R2, ARHGEF38, DNAAF3, HEXB, S1PR4, SLC35D1, SLC25A13, LYPD8, PAM, STX2, LRRC4C, GAS1, ZFYVE19, NKX3-2, EHD2, ESAM, CDC42SE2, ZNF135, BMP5, TRNP1, RNF114, RHOD, PINX1, MYO5A, FEZF2, DCTPP1, IRF2BPL, TSC22D3, MAP2, SLC26A3, ELFN1, HAS1, COG1, SACS, ZDHHC23, NOTCH3, CD14, EBF2, ILDR1, L3MBTL3, SLC7A8, ACTN1, APAF1, B4GALNT2, SHC3, LIMK2, NAAA, PLCE1, DMPK, CEP44, HUNK, NGDN, UNC13B, AP1B1, COL11A1, CACNB2, PPARGC1A, HEY1, CMKLR1, GCHFR, TUBB6, TIMM10B, GPSM1, ST3GAL3, FSTL3, CLN3, TMEM106A, CDH2, CRYAB, LGALS1, SGK2, INHBA, MRPS34, SLC25A26, ANKS4B, EBF3, DPF2, C9orf152, RBM3, PPARA, OSBPL1A, GLS2, PHYHD1, FBXL7, SLC3A1, PLAGL2, RPS6KA3, ACVRL1, APOE, ZFAND1, FAM219B, NR3C2, COL5A2, SOX7, SPATA13, MS4A12, LRRC19, RAMP1, IER5L, CIMIP4, PPP1R14D, PPFIA4, PIAS3, SAMD13, NXN, MRAS, CYCS, COL3A1, ITGA7, GRM8, GPA33, HEPACAM2, SERPINE1, AVL9, DHX32, OVGP1, ZSWIM8, DNAH3, ZBTB38, ZG16, MAPK1, MOGAT3, SPAG8, ITGB7, TMEM200B, GNAI2, MUC16, FFAR1, AHCYL2, CHST15, RNF157, DAPK1, GDE1, STC1, MOGAT2, MAPKAPK5, ANKRD39, PRPF38A, PLXNB3, SLC4A3, ACTC1, ALYREF, TNFSF11, SHROOM2, FCGR2B, MYB, ATOH1, GALNT15, NRIP3, AVPR1A, COQ10A, DCAF7, PDCD6IP, SIX4, GAP43, KIRREL3, ST3GAL6, ABCA3, G0S2, UBE2QL1, UBE2L3, RDH11, P2RX7, CDH17, DLG5, CHMP7, MSLN, GOLIM4, VANGL2, CEACAM5, CD82, ATP1A4, TNFRSF18, HEYL, MAP4K4, GEM, ZBED8, KCTD17, IRF1, WNT4, VGLL3, AFAP1L1, APOC1, TSPYL2, KBTBD8, AZIN1, C1QA, KDM1B, VWA5A, METRN, RAP2B, CCRL2, SUCLG2, EFS, RAB32, AHNAK2, CD177, PLK3, GPR15LG, NR2E1, WASF1, CFTR, MYADM, SNX16, TIMP2, LEMD1, KIAA1143, DHRS2, GPRASP3, PPP1R36, FBXO30, PAK1, SIRAL1, CTTNBP2NL, COL5A1, PNPLA1, STK38, PXDN, MTRFR, EMID1, TOM1L1, USP7, ROR1, MICAL3, LRRC8D, SLC2A3, ODAD1, IGF2BP3, ZFPL1, HOXD4, FITM2, BZW2, COL1A2, CYP2J2, LRRFIP2, TNIP2, SPARC, ANXA2R, TIAM1, TNFAIP6, ATP7B, INSM2, KRT20, CHST3, ACSL5, JPH3, B3GALT1, WIPI1, GPR157, HOXC9, LRRC2, TFCP2L1, FOXD1, CDKN1C, SALL1, RORC, R3HCC1, CEACAM7, FLNA, AKAP5, MUC13, BHMT2, USH1C, SH3BP5, HNF4A, SLC5A1, NCBP1, HOXC10, FAM3D, SRPK1, DNAJC16, MUC2, MLLT11, QRSL1, DNAJC5, THBS2, CMTM4, VCL, SLC30A2, AMIGO2, GRAMD4, ZNF512B, MUC12, SLC6A1, AKAP12, PRNP, GALNT18, COL18A1, DNASE1L3, PRKAR2A, TCEAL2, GADD45B, FAM78B, ZNF605, ZFP3, HES4, ANTXR2, CHST12, BAHD1, PFDN2, KRT7, CDX2, GSPT1, SCGB2A1, VEGFC, DDX24, HTATIP2, AXL, PPP1R1A, GNB3, BCL6, CHSY3, CWC25, LILRA1, BEND6, DLK2, KLRB1, TBCB, MEGF6, HTR4, MYRIP, SYNC, ZMYM3, AIFM3, COLEC12, RCOR3, CRABP2, PMM2, PFKFB2, ZMYND10, DUSP6, C5AR1, RAP2A, NIPAL2, FHDC1, SH3D19, PKN1, GPRC5B, MOCS3, TP53AIP1, AKR1B10, ATP8B1, MECOM, NRG1, DDIT4, NUDT18, VIPR1, PDLIM7, TUBB2B, ELOVL3, TRIM13, SLC25A34, IMP3, S100A2, ISG15, KIDINS220, MRTO4, PDE6A, IRF7, NRK, B3GNT6, IHH, ISX, POLR3H, KRT16, TBC1D10C, RNF181, TANC2, CLIP4, CDHR2, TEX11, SULF1, KPTN, NR2F2, EPB41L4B, DDAH1, NNMT, ARHGAP10, KIF16B, CLDN3, NUMBL, EPCAM, ZMPSTE24, ZBTB34, ZNHIT2, TPST1, NDFIP2, PRRX1, CLCN3, TRPA1, PTPN3, PCGF1, LAMP5, CREG2, ARHGEF9, THBS3, TAF3, B3GNT8, CCDC102B, AKT3, FERMT1, IFFO1, HSPB7, NOTCH2, CCL11, BLTP1, TTC17, SERPINB2, NACAD, SHANK3, RPS6KA2, BGN, ARC, PCSK5, HOXC4, NRP1, AQP8, VWA8, MAGEL2, BAG2, PARD6A, KIF15, PAWR, PANK3, ITGA5, TIMP1, GLYR1, GLI3, SLITRK4, CTTNBP2, HENMT1, MCCC2, LZTS2, FARP2, CHTF8, SHISA5, HIGD1A, NKAPL, UBE2E2, TSPAN8, ATP12A, SLC7A4, CLYBL, MAFB, UBP1, PAQR5, GRAMD1B, ZFHX4, SEMA4C, CRYL1, KRCC1, PTPRN, FRMD6, TBC1D14, PLIN4, ACOX1, FABP2, POFUT4, SEMA5A, INPP5J, POU5F1B, TGFB1I1, OXNAD1, PHLDB2, SENP7, RNF144A, CORO1C, CRLF1, SLC22A11, ACAA2, IKZF5, VIM, MTHFD2, AP1M1, OBSL1, OGFOD3, ZNF292, REEP4, DNAAF1, CERS6, RCN3, UBA3, MYO1A, SMARCB1, LY75, LYPD5, CYP2S1, SLC7A6, MAP3K7, NOL3, SLC39A5, SFXN3, NKX6-1, CES4A, CLDN23, BCL2L14, SLC44A4, CDR2L, ENTPD5, DIRAS3, OIT3, DAPK2, HADH, RILPL1, CCBE1, FAP, ENO2, HTR2B, PLCH2, GUCY2C, ABLIM3, HIGD1B, PTH1R, EIF2B2, SERINC5, MFNG, FOXP3, FAR2, HRH2, PIP5K1B, CEP85L, ZBTB46, FES, PHF21A, HOXB2, TPRG1, RNF43, MICA, DMKN, ACSL6, GPRIN3, SLCO1B1, OLFML2B, GJA4, HLX, KBTBD11, KLC2, STEAP4, MAP3K3, COMMD8, C1orf162, EID2B, PTPRD, KCNE4, CDX1, CFAP96, PEAR1, LAMB2, SOX3, TNNT1
